Paper: PMC12204619
Source: Rummagene, which extracts columns of genes from supplementary tables. Genes are given as human symbols even where the study used another organism, and not in the table's order.

Column: ppat.1013281.s008.xls-S3_Table-GENE
Genes (7): CLEC3A, GEMIN5, KRT86, RABGGTA, RHO, SOX1, TUBB
